Paper: PMC6839126
Gene lists read by software from the paper's tables and supplementary files (Rummagene). Names were converted to human gene symbols, whatever the organism studied; row order is not kept.

Column: 12986_2019_Article_405.nxml--GENE
Caption: estrogen signaling, genes involved in inflammatory and estrogen signaling were selected for GMDR (Table **3**)  The characteristics of the ten genetic variants used for the generalized multifactor dimensionality reduction analysisESRRGTGFBR3IL5RACNTN4ADCY2CYFIP2IL17ATCF7L2ZNF766
Genes (9): ADCY2, ZNF766, TGFBR3, TCF7L2, ESRRG, IL5RA, IL17A, CYFIP2, CNTN4
